Source: Rummagene, which extracts columns of genes from supplementary tables. Genes are given as human symbols even where the study used another organism, and not in the table's order.

Genes (10): TLR4, TLR7, TLR6, TLR3, TLR8, TLR5, TLR2, TLR10, TLR9, TLR1
Column: SCI2016-6205485.nxml--Gene
Caption: up- and downregulated LncRNAs in TLR3-activated AD-MSCs compared to control AD-MSCs were shown in **Table 3**  The top 10 up- and downregulated lncRNAs in TLR3-activated AD-MSCs versus control AD-MSCs33872520LRR1SLC35E2C11orf73KLF6RABL2B130444607SEMA3B

Genes (6): SLC35E2B, LRR1, SEMA3B, RABL2B, KLF6, HIKESHI
Column: SCI2016-6205485.nxml--Stop_locus

Paper: PMC4670881
